Gene lists read by software from the paper's tables and supplementary files (Rummagene). Names were converted to human gene symbols, whatever the organism studied; row order is not kept.

Genes (6): MSH6 MLH1 EPCAM MSH2 APC PMS2
Column: tjg-33-8-627.nxml--Gene_s
Caption: **Table 2**  Cancer Risks, Genes Associated, and Recommendations for Management of Hereditary CRC SyndromesMSH2EPCAMMLH1MSH6PMS2APC

Paper: PMC9524446
